Paper: PMC8401971
Gene lists read by software from the paper's tables and supplementary files (Rummagene). Names were converted to human gene symbols, whatever the organism studied; row order is not kept.

Column: nutrients-13-02483.nxml--Gene_ID
Genes (6): CDK8 PIK3CA CCNC PRKCB KYNU PIK3R1
